Paper: PMC12033502
Gene lists read by software from the paper's tables and supplementary files (Rummagene). Names were converted to human gene symbols, whatever the organism studied; row order is not kept.

Column: sj-xlsx-2-ctc-10.1177_25152564251321770.xlsx-GRAMD1A-FLAG-Gene_names
Genes (69): ALOX12B, ANXA1, APOD, ARG1, ARHGEF40, CALML5, CAPZA2, CBS, CDSN, CHD3, CLASP2, COPA, CSNK2A2, CSTA, CTSD, DCD, DDRGK1, DSC3, DSG1, DSP, E2F7, ECM1, EMD, EPHX1, FABP5, GRAMD1A, GRAMD1C, GRAMD2B, GSDMA, H4C1, HSPB1, ISYNA1, IVNS1ABP, JUP, KPLCE, KPRP, KRT1, KRT19, KRT2, LAMB1, LSM14A, LTF, LYZ, MT-CO2, NEFL, NEFM, PFKFB3, PIP, PLG, PRPSAP2, PTS, QPCT, S100A16, S100A8, SBSN, SEMG1, SEMG2, SERPINB3, SHROOM3, SNRPD2, SPIN4, SPRR3, SPTBN2, STRAP, TAB3, TGM1, TMX1, UGGT2, WDR83
